Source: Rummagene, which extracts columns of genes from supplementary tables. Genes are given as human symbols even where the study used another organism, and not in the table's order.

Genes (23): ADIPOQ ANKRD6 ASTN2 CARMIL1 CTTNBP2 DMD DNAJC6 FAM9B KCNMA1 LY86 MORN5 OR8G5 PEBP4 PRKCH RFTN2 RIPK1 RPH3AL SHISA6 SLC35F2 SPRY3 SRBD1 TBC1D1 TRIM5
Column: mmr-15-02-0750.nxml--Unnamed_3
Caption: adequately controlled. All of the association signals with P<1×10−4 (78 SNPs) are shown in **Table I**  All 78 SNPs with P<1×10−4 according to GWAS analysis of ONFH cases and controlsNearest GenebUMODL1, ABCG1SPRY3Intergenic/UnknownDNAJC6RIPK1ASTN2CTTNBP2DNAJC6, AK4DGKZP1ASPH, NKAIN3, MIR4470PEBP4LRRC16ALOC105370737ADIPOQLOC105379383CNTNAP2, MIR548I4PRKCHLOC339505LY86KCNMA1SHISA6LOC105376595SRBD1RFTN2RPH3ALLOC105378786ANKRD6LOC102724039FLJ42102, SHANK2MORN5TRIM5LOC105377179TBC1D1KCNJ6, TMPRSS3DMDPEBP4, LOC100507139OR8G5LOC101929418FAM9BSLC35F2KCTD13, ASPHD1

Paper: PMC5364851
